Paper: PMC9120014
Source: Rummagene, which extracts columns of genes from supplementary tables. Genes are given as human symbols even where the study used another organism, and not in the table's order.

Column: 41467_2022_30484_MOESM7_ESM.xlsx-TableS4D_CAF1_CRC-Unnamed_1; 41467_2022_30484_MOESM5_ESM.xlsx-TableS2M_CRC_list-Unnamed_1
Caption: in the nine CAFs was identified. Particularly, a core-regulatory circuit (CRC) set (Supplementary Data **4**)  Supplementary Data 4
Genes (69): NFATC2, AHR, HOXA6, CREB3L2, RARB, TEAD1, HOXB9, TBX18, ERF, FOSL1, IRF1, HOXA1, RUNX2, KLF16, BCL6, PBX1, FOSL2, ETS1, HOXC4, MEF2D, MSC, MITF, SMAD3, SOX15, HOXA4, BHLHE40, HOXA10, FLI1, NR3C1, PRRX1, TFAP2A, RARA, FOXP1, HOXB4, HOXA5, HIF1A, HOXA2, MAZ, HOXA9, HOXA11, HOXB2, NFE2L2, IRF2, MNT, KLF4, HOXA7, HIVEP2, HOXA3, HOXC9, RUNX1, HOXC8, E2F1, NFIL3, RFX2, TCF7L2, TGIF1, ZBTB7A, KLF3, KLF7, POU2F2, SP1, MYC, STAT6, NFIB, SOX9, HOXC10, JUND, ARID5B, MEIS1

Column: 41467_2022_30484_MOESM7_ESM.xlsx-TableS4E_CAF2_CRC-Unnamed_1
Caption: in the nine CAFs was identified. Particularly, a core-regulatory circuit (CRC) set (Supplementary Data **4**)  Supplementary Data 4
Genes (75): HOXA1, KLF4, HOXB6, CREB3L1, HOXA6, HOXB2, RARB, KLF3, NR3C1, HOXB8, TBX18, KLF16, FOSL1, JUND, HOXA3, HOXD8, HOXA9, HOXA11, NFE2L2, SMAD3, DBP, HIC1, HOXC8, ZBTB7B, MAZ, NFIB, IRF1, HOXB9, HOXB5, TEAD3, MEF2A, CREB3, ETS1, SOX15, SOX13, HOXC4, JUN, RXRB, TGIF1, HOXB4, FLI1, RUNX1, BCL6, MITF, TEAD1, NFE2L1, RARA, ARID5B, KLF7, PRRX1, PBX1, MAFG, HOXC6, HOXC5, HOXA5, MNT, FOXL1, HOXA4, SNAI2, HOXA10, FOSL2, HOXB3, HOXA2, SREBF1, DEAF1, HOXC10, HOXD9, SP1, HOXB7, TCF7L2, ZNF217, NR2F2, HOXC11, HOXC9, HOXA7

Column: 41467_2022_30484_MOESM7_ESM.xlsx-TableS4F_CAF3_CRC-Unnamed_1; 41467_2022_30484_MOESM5_ESM.xlsx-TableS2M_CRC_list-Unnamed_3
Caption: in the nine CAFs was identified. Particularly, a core-regulatory circuit (CRC) set (Supplementary Data **4**)  Supplementary Data 4
Genes (74): HOXC9, HOXA2, IRF1, FLI1, DLX2, HOXA4, IRF3, CREB3L1, RUNX1, SNAI2, HES7, FOSL2, KLF7, MAZ, MEF2D, RARB, RFX2, HOXA1, HOXB4, CREB3L2, SOX15, E2F1, RARA, ZBTB7A, HOXC8, HOXA7, HIVEP2, ARID5B, JUN, HOXC5, KLF4, PBX1, HOXD9, MAX, MNT, HOXB9, HOXC11, JUND, HOXD11, MYC, ETS2, HOXC10, HOXA3, PRRX1, TEAD1, KLF16, HOXC6, HOXB7, NR3C1, TCF7L2, MZF1, MAFG, SP1, FOSL1, HOXB8, MEIS1, HOXA5, SMAD3, HOXA9, ZNF628, E2F4, DLX1, NFIL3, NFIB, HOXD8, HIF1A, RUNX2, HOXC4, STAT6, POU2F2, HOXD12, TGIF1, NFATC2, SOX9

Column: 41467_2022_30484_MOESM7_ESM.xlsx-TableS4G_CAF4_CRC-Unnamed_1; 41467_2022_30484_MOESM5_ESM.xlsx-TableS2M_CRC_list-Unnamed_4
Caption: in the nine CAFs was identified. Particularly, a core-regulatory circuit (CRC) set (Supplementary Data **4**)  Supplementary Data 4
Genes (61): AHR, MAZ, FOXP1, PRDM1, RREB1, KLF4, FOXO3, HOXA9, HIC1, HOXB3, MSC, FOXL1, EBF1, MEIS1, NR3C1, HLX, HOXB2, FOSL2, HOXD8, HOXC8, HOXA4, JUND, HOXC10, HOXC11, CREB3L1, ARID5B, HOXD9, FOSL1, TGIF1, NFIA, HOXB5, ELK3, NKX2-6, HOXC9, RUNX1, HOXA11, RARA, TEAD1, BCL6, RUNX2, KLF7, TCF7L2, NFATC2, JUNB, TCF12, MITF, SMAD3, HOXA10, MEF2D, FOXD1, HOXA7, BHLHE40, NFIX, NR2F1, ETS1, SOX9, OSR1, HOXB6, PRRX1, HOXC4, MNT

Column: 41467_2022_30484_MOESM7_ESM.xlsx-TableS4H_CAF5_CRC-Unnamed_1; 41467_2022_30484_MOESM5_ESM.xlsx-TableS2M_CRC_list-Unnamed_5
Caption: in the nine CAFs was identified. Particularly, a core-regulatory circuit (CRC) set (Supplementary Data **4**)  Supplementary Data 4
Genes (70): FOSL2, NR2F1, HOXA6, RUNX2, HOXC9, PAX6, KLF16, FOXD1, HOXA7, FOXH1, FOXO3, ZIC2, RXRB, RARA, TGIF1, ZBTB7B, HOXB5, MZF1, HOXC8, E2F1, HOXC12, TFAP2A, HOXC10, DLX1, HOXD13, HOXB3, HOXB8, HOXD12, NFIB, HOXA11, ESRRA, HOXC4, JUNB, HOXB4, DLX2, FLI1, HOXA9, BHLHE41, FOXL1, MAZ, PITX1, HOXC11, HOXC5, KLF13, EGR3, FOSL1, FOXC2, HOXC6, NR2F6, TFAP2C, HOXB9, TBX2, HOXA13, HSF4, HOXB2, MAFG, ARID3A, NFKB2, FOXC1, JUND, MAFK, FOXF1, PITX2, HOXD8, HOXD11, DBP, HOXA5, HOXA2, HOXA10, RARG

Column: 41467_2022_30484_MOESM7_ESM.xlsx-TableS4I_CAF6_CRC-Unnamed_1; 41467_2022_30484_MOESM5_ESM.xlsx-TableS2M_CRC_list-Unnamed_6
Caption: in the nine CAFs was identified. Particularly, a core-regulatory circuit (CRC) set (Supplementary Data **4**)  Supplementary Data 4
Genes (62): HIC1, RARA, FOSL1, DLX1, HOXA1, HOXA7, FOXL1, KLF16, HOXB8, FOXC2, TBX2, HOXC11, DEAF1, HOXB3, HOXD12, TCF3, FOXF1, HOXD11, HOXA5, JUNB, NKX3-2, HOXC4, MAZ, ZNF219, E2F1, ARID3A, MZF1, KLF13, FOXH1, HOXA4, IRF3, HOXA9, HOXD8, MAFK, HOXA11, NR2F1, FOSL2, HOXC5, CEBPB, NFKB2, FOXD1, JUND, IRF1, RELA, HOXC9, NR2F6, PITX1, HOXB5, HOXB9, FOXO3, HOXA6, HOXB7, ZBTB7B, DBP, HOXB4, MEIS1, ESRRA, HOXA13, HOXB2, HOXD9, RXRA, HOXA10

Column: 41467_2022_30484_MOESM7_ESM.xlsx-TableS4J_CAF7_CRC-Unnamed_1; 41467_2022_30484_MOESM5_ESM.xlsx-TableS2M_CRC_list-Unnamed_7
Caption: in the nine CAFs was identified. Particularly, a core-regulatory circuit (CRC) set (Supplementary Data **4**)  Supplementary Data 4
Genes (69): SOX11, HOXB4, HOXC5, NR2F1, NR2F2, HOXD9, FOSL2, HOXA13, HLX, RXRB, HOXA11, FOXC2, SOX18, HOXC11, JUND, FOXH1, KLF16, HOXC8, DBP, SOX4, HOXB5, NFATC1, HOXB2, HOXA5, DEAF1, E2F4, HOXC4, FOXO3, HOXA6, MZF1, MAZ, HOXD10, RXRA, HOXB9, BHLHE41, HOXD11, ZBTB7B, JUN, E2F1, IRF7, HOXA10, HOXB8, RARA, HOXC9, HOXA7, MEIS1, HOXA4, NR2F6, ZNF628, FOXF1, FOXL1, JUNB, HOXA9, ARID3A, TBX2, FOXD1, MAFG, RELA, HOXD8, HOXB7, HSF4, IRF3, ESRRA, HIC1, ZNF219, KLF13, MNT, PITX1, MAFK

Column: 41467_2022_30484_MOESM7_ESM.xlsx-TableS4K_CAF8_CRC-Unnamed_1; 41467_2022_30484_MOESM5_ESM.xlsx-TableS2M_CRC_list-Unnamed_8
Caption: in the nine CAFs was identified. Particularly, a core-regulatory circuit (CRC) set (Supplementary Data **4**)  Supplementary Data 4
Genes (76): HOXB5, HOXD13, MAZ, FOSL2, RELA, HOXC11, HOXA7, ZNF628, HOXC8, KLF16, HOXC9, HSF4, HOXA9, HOXA13, FOXO1, NFIB, HOXD12, TGIF1, HOXB4, MAFA, DLX2, HOXB3, FOXC1, SOX15, MZF1, MAFG, TBX2, MNT, HIC1, HOXA6, DLX1, HOXD9, IRF3, RARG, FOXD1, E2F1, NFIL3, HOXA10, ZBTB7A, HOXC5, FOXF1, NR2F6, GMEB2, MAFK, NR2F2, DBP, ZBTB7B, RARA, ARID3A, ESRRA, JUND, HOXB9, STAT5B, SOX4, JUNB, HLX, PITX1, ZNF219, HOXB2, FOXH1, BHLHE41, DEAF1, FOXC2, HOXD8, HOXB8, FOXL1, HOXD11, HOXA5, RXRA, HOXA4, HOXA11, LBX2, HOXD10, IRF7, RUNX2, HOXC4

Column: 41467_2022_30484_MOESM7_ESM.xlsx-TableS4L_CAF9_CRC-Unnamed_1; 41467_2022_30484_MOESM5_ESM.xlsx-TableS2M_CRC_list-Unnamed_9
Caption: in the nine CAFs was identified. Particularly, a core-regulatory circuit (CRC) set (Supplementary Data **4**)  Supplementary Data 4
Genes (70): HOXC5, KLF13, HOXB5, HOXA9, HOXB8, PITX1, ZIC2, USF2, MAFG, HOXC6, HOXC11, KLF16, NKX2-3, SOX15, HOXA11, FOXC1, TBX2, HOXC12, FOSL2, HOXD8, HOXA10, ESRRA, E2F3, HOXA1, HOXA5, IRF2, DLX2, NFYB, ZEB1, BBX, OSR2, RELA, DLX1, HOXB9, JUNB, HOXA6, HOXB2, ZNF628, TFAP4, NR2F6, HOXA2, FOXO3, NFKB2, FOXF1, GBX2, HOXC9, ZNF524, ZNF219, NFIB, TFAP2A, HOXA4, HOXB4, HSF4, MAZ, FOXP1, HOXA7, FOXL1, RARG, E2F4, FOXC2, STAT5B, RARA, HOXB3, HOXC10, PAX6, LHX2, JUND, HOXD9, HOXA13, HIC1

Column: 41467_2022_30484_MOESM5_ESM.xlsx-TableS2M_CRC_list-Unnamed_2
Caption: MEFs, skin wound-healing fibroblasts, and MMTV-CAFs, based on genome-wide super-enhancer mapping. For super-enhancer mapping, H3K**2**  Supplementary Data 2
Genes (76): RARA, CREB3L1, HOXA11, FOXL1, FOSL2, HOXB2, TBX18, ETS1, HOXA6, TGIF1, RARB, HOXA3, TEAD3, HIC1, HOXC8, HOXC5, JUND, NFE2L1, DBP, KLF7, MEF2A, DEAF1, HOXB9, HOXD9, HOXA7, KLF4, RUNX1, JUN, HOXA9, NFIB, HOXB7, SREBF1, MAFG, HOXC9, HOXC4, ZNF217, TCF7L2, HOXB3, CREB3, HOXC6, MITF, FLI1, KLF3, HOXC11, SOX15, HOXB6, HOXA5, ARID5B, CNOT8, FOSL1, ZBTB7B, HOXA1, NR2F2, MAZ, NR3C1, HOXD8, BCL6, NFE2L2, HOXB8, SMAD3, KLF16, HOXA10, HOXB5, SP1, SNAI2, PBX1, HOXA4, HOXA2, SOX13, MNT, RXRB, HOXB4, IRF1, TEAD1, PRRX1, HOXC10

Column: 41467_2022_30484_MOESM5_ESM.xlsx-TableS2M_CRC_list-Unnamed_11
Caption: MEFs, skin wound-healing fibroblasts, and MMTV-CAFs, based on genome-wide super-enhancer mapping. For super-enhancer mapping, H3K**2**  Supplementary Data 2
Genes (9): TEAD1, RUNX1, PRRX1, KLF7, NR3C1, KLF4, ARID5B, TCF7L2, SMAD3

Column: 41467_2022_30484_MOESM5_ESM.xlsx-TableS2M_CRC_list-Unnamed_12
Caption: MEFs, skin wound-healing fibroblasts, and MMTV-CAFs, based on genome-wide super-enhancer mapping. For super-enhancer mapping, H3K**2**  Supplementary Data 2
Genes (6): ESRRA, TBX2, FOXC2, PITX1, FOXF1, NR2F6

Column: 41467_2022_30484_MOESM9_ESM.xlsx-Figure_4-Unnamed_1
Genes (18): NFIX, JUNB, FOSL2, TEAD1, TCF4, CEBPB, ZBTB7A, PBX1, ARID5B, HES1, ATF4, KLF13, JUND, FOXP1, PRRX1, SOX4, KLF4, PRRX2

Column: 41467_2022_30484_MOESM9_ESM.xlsx-Figure_4-Unnamed_2
Genes (13): PRRX1, JUND, CEBPB, NR4A1, NFIX, ARID5B, JUNB, KLF4, PBX1, TEAD1, KLF13, PRRX2, FOSL2

Column: 41467_2022_30484_MOESM9_ESM.xlsx-Figure_4-Unnamed_3
Genes (9): NR4A1, NFIX, FOSL2, KLF13, TEAD1, KLF4, CEBPB, JUNB, PRRX1

Column: 41467_2022_30484_MOESM9_ESM.xlsx-Figure_4-Unnamed_5
Genes (38): MAFF, MNT, HOXA4, HOXB5, HOXB6, TGIF1, FOSL1, FOSL2, HOXB4, RARA, HOXA1, GLIS2, HOXB3, ETS1, NFIX, PRRX1, RUNX2, HOXC8, RARG, KLF13, HOXA9, JUNB, TEAD1, KLF3, HOXB2, HOXC9, MAZ, HOXA7, CEBPB, HOXA3, IRF3, TEAD3, KLF4, HOXA6, HOXA10, NR2F2, HOXA2, HOXB7
